Paper: PMC3115570
Gene lists read by software from the paper's tables and supplementary files (Rummagene). Names were converted to human gene symbols, whatever the organism studied; row order is not kept.

Column: v1.xml-Table_1-HUGO_symbol
Genes (8): CORIN, NPR1, MME, NPPA, NPR3, NPR2, NPPB, NPPC
